Paper: PMC7212300
Gene lists read by software from the paper's tables and supplementary files (Rummagene). Names were converted to human gene symbols, whatever the organism studied; row order is not kept.

Column: mmc1.docx-0-Gene
Caption: Multimedia component 1
Genes (87): SOD2 CPT2 TCF7L2 IRS2 IL6 RORA INSIG1 NR1I2 MTTP APOA4 IGF1 HMGCR ENPP1 PNPLA3 CCL2 FGF21 BCL2 SLC27A4 CCL5 FOXA1 PCSK9 TLR4 RBP4 SLC2A2 MBOAT7 FDFT1 ITGAM SCAP MMP2 APOB LDHA LDLR AQP9 GNMT MMP9 STAT3 TNFRSF1A JAG1 FGFR4 PNPLA2 TIMP1 INSR FABP4 IL1B IGFBP2 LPIN1 COL3A1 COL1A1 ABCC2 SCARB1 NR3C1 IRS1 INSIG2 IDE CD68 KLB TM6SF2 MCM5 GRB10 LCAT SCD TNF GHR PPARGC1A NR1D1 CYP2E1 DGAT2 PPARA CCN2 ADIPOR1 GCKR COL4A1 IL18 LY96 PPARG AGT PEMT APOC3 CD36 TGFB1 LPL ADIPOQ SOD1 ACTA2 CYP7A1 FASN APOA1

Column: mmc1.docx-1-FFC_vs_Chow; mmc1.docx-1-CDAHFD-F_vs_Chow; mmc1.docx-1-CDAHFD-S_vs_Chow; mmc1.docx-1-FFC_vs_CDAHFD-F; mmc1.docx-1-FFC_vs_CDAHFD-S; and 5 more
Caption: Multimedia component 1
Genes (86): NR1I2 COL1A1 TCF7L2 GNMT MMP9 TNFRSF1A PNPLA3 FABP4 GRB10 PPARG CPT2 AGT IGFBP2 CCN2 ACTA2 MTTP IRS2 SOD1 RBP4 ENPP1 TNF CD68 PEMT IRS1 FDFT1 ACACA TIMP1 KLB FOXA1 NR1D1 GHR ADIPOR1 SCARB1 SCD MBOAT7 COL3A1 SLC27A4 APOA1 JAG1 CYP2E1 FGFR4 IL18 PPARGC1A TM6SF2 RORA CCL5 STAT3 MCM5 AQP9 LDLR IL1B CD36 INSIG2 FASN PCSK9 GCKR LPL MMP2 FGF21 INSR COL4A1 LY96 NR3C1 SOD2 IL6 CCL2 SREBF1 PNPLA2 HMGCR LCAT APOA4 DGAT2 IDE APOB LPIN1 SCAP ABCC2 LDHA INSIG1 IGF1 CYP7A1 TLR4 PPARA BCL2 TGFB1 SLC2A2
